Paper: PMC3822644
Source: Rummagene, which extracts columns of genes from supplementary tables. Genes are given as human symbols even where the study used another organism, and not in the table's order.

Column: jcmm0017-0437.nxml--DHACs
Caption: mechanisms and functions of haemodynamic force-induced methylation, histone modifications and microRNAs in vascular cells (**Tables 1**)  HDACs involved in the regulation of vascular cells in response to haemodynamic forcesHDAC1HDAC2HDAC3HDAC4HDAC5HDAC6HDAC7SIRT1
Genes (8): HDAC1, HDAC2, HDAC3, HDAC4, HDAC5, HDAC6, HDAC7, SIRT1
